Gene lists read by software from the paper's tables and supplementary files (Rummagene). Names were converted to human gene symbols, whatever the organism studied; row order is not kept.

Genes (249): ABCA1, ABCA9, ACER2, ADD3, ADGB, AFF1, AHR, AKAP5, AKR1C4, ALDH1A3, ANGPTL3, ANKRD12, ANKRD44, AQP7, ARB2A, ARC, ARHGAP32, ARHGAP42, ARHGEF10, ARHGEF12, ARHGEF3, ASH1L, ATF3, ATG2B, ATP11A, ATRX, B4GALT6, BAZ2B, BEND7, BMP2, BPIFB1, BRWD3, BTBD19, C4orf17, CACHD1, CAMK1G, CCL22, CDH2, CDH6, CDK17, CDK6, CEACAM19, CLDN16, CLIC5, CLTRN, COLGALT2, CPD, CPEB4, CPLANE1, CREBBP, CST1, CST2, CXCL2, CXCL3, CXCL6, CXCL8, CYP1B1, CYP4A11, CYP4A22, DAAM1, DAPK1, DCHS2, DCN, DGKB, DIXDC1, DLEC1, DOCK9, DPF3, DPY19L4, DUSP16, EDN1, EHF, EPHA2, EPPK1, ERC1, ERVW-1, EVC, FAM171B, FHIP1A, FMO1, FMO2, FOSB, FOSL2, FOXC1, FRS2, FZD3, GABRP, GCC2, GEM, GLI2, GLIS3, GPC6, GPR155, GPRIN3, GRIP1, GRM3, GSG1L, HIPK3, HIVEP2, HOXB2, HOXB3, HRK, HS6ST2, HUNK, HYAL4, IL6ST, INSC, IQCN, ISL1, ITPR2, JUN, KANSL1L, KBTBD11, KCNH8, KCNIP3, KCNS1, KCTD8, KDM6B, KIAA1614, KLF4, KLHL11, KMT2A, KNG1, KRT78, LCA5, LGR5, LIPH, LNPK, LOC102724428, LOXL4, LPA, LPIN2, LRRN3, LY75-CD302, LYPD2, MAB21L3, MAGI1, MAP3K4, MARK1, MASP1, MBOAT2, MICAL3, MPV17L, MRAS, MS4A3, MTSS1, MUC16, NBPF19, NBPF20, NCOA2, NEB, NEBL, NEDD9, NFAT5, NLGN1, NR3C2, NR4A1, NR4A2, NRCAM, NUTM1, OTUD3, PAX2, PDE1C, PDP1, PGAP1, PGC, PGGHG, PHLPP1, PLD1, PMP2, POMK, POU6F2, PPP1R10, PPP1R12B, PRTG, PSAPL1, PTBP3, PTCH2, PTH2R, PTPN13, RALGAPA2, RALGDS, RALGPS2, RAPGEF5, RASGEF1B, RBMS2, RC3H1, RDH10, RDH16, REL, REV3L, RGPD6, RNF122, RRAD, RREB1, SCUBE3, SECISBP2L, SEMA3C, SEMA5A, SERPINA7, SGMS2, SHANK2, SHISA2, SHOX2, SIK1, SIRT1, SLC10A1, SLC22A10, SLC38A11, SLC60A1, SLCO4C1, SLF1, SMCHD1, SORBS1, SORBS2, SP4, SPINK9, SPIRE1, SRL, STEAP4, TENT5A, TGFBR3, THRB, TIPARP, TMC2, TMEM88, TNFAIP3, TNS1, TRIM46, TSSK4, TTC3, TULP2, TXK, UBR1, UNC13A, USP13, USP9X, VPS8, WDFY3, WDR7, WEE1, XRN1, ZBED6, ZFHX4, ZNF331, ZNF460, ZNF704, ZNF793, ZSWIM5
Column: HEP-73-247-s009.xlsx-CBD_Tissue_Specific_Genes-ENSG_ID
Caption: be GBD specific, 967 PancD specific, and 256 CBD specific (Fig. 3B; Supporting File **S2**)  File S2  Click here for additional data file

Genes (249): ABCA1, ABCA9, ACER2, ADD3, ADGB, AFF1, AHR, AKAP5, AKR1C4, ALDH1A3, ANGPTL3, ANKRD12, ANKRD44, AQP7, ARB2A, ARC, ARHGAP32, ARHGAP42, ARHGEF10, ARHGEF12, ARHGEF3, ASH1L, ATF3, ATG2B, ATP11A, ATRX, B4GALT6, BAZ2B, BEND7, BMP2, BPIFB1, BRWD3, BTBD19, BTBD8, C4orf17, CACHD1, CAMK1G, CCL22, CDH2, CDH6, CDK17, CDK6, CEACAM19, CLDN16, CLIC5, CLTRN, COLGALT2, CPD, CPEB4, CPLANE1, CREBBP, CST1, CST2, CXCL2, CXCL3, CXCL6, CXCL8, CYP1B1, CYP4A11, CYP4A22, DAAM1, DAPK1, DCHS2, DCN, DGKB, DIXDC1, DLEC1, DOCK9, DPF3, DPY19L4, DUSP16, EDN1, EHF, EPHA2, EPPK1, ERC1, ERVW-1, EVC, FAM171B, FHIP1A, FMO1, FMO2, FOSB, FOSL2, FOXC1, FRS2, FZD3, GABRP, GCC2, GEM, GLI2, GLIS3, GPC6, GPR155, GPRIN3, GRIP1, GRM3, GSG1L, HIPK3, HIVEP2, HOXB2, HOXB3, HRK, HS6ST2, HUNK, HYAL4, IL6ST, INSC, IQCN, ISL1, ITPR2, JUN, KANSL1L, KBTBD11, KCNH8, KCNIP3, KCNS1, KCTD8, KDM6B, KIAA1614, KLF4, KLHL11, KMT2A, KNG1, KRT78, LCA5, LGR5, LIPH, LNPK, LOXL4, LPA, LPIN2, LRRN3, LY75-CD302, LYPD2, MAB21L3, MAGI1, MAP3K4, MARK1, MASP1, MBOAT2, MICAL3, MPV17L, MRAS, MS4A3, MTSS1, MUC16, NBPF19, NBPF20, NCOA2, NEB, NEBL, NEDD9, NFAT5, NLGN1, NR3C2, NR4A1, NR4A2, NRCAM, NUTM1, OTUD3, PAX2, PDE1C, PDP1, PGAP1, PGC, PGGHG, PHLPP1, PLD1, PMP2, POMK, POU6F2, PPP1R10, PPP1R12B, PRTG, PSAPL1, PTBP3, PTCH2, PTH2R, PTPN13, RALGAPA2, RALGDS, RALGPS2, RAPGEF5, RASGEF1B, RBMS2, RC3H1, RDH10, RDH16, REL, REV3L, RGPD6, RNF122, RRAD, RREB1, SCUBE3, SECISBP2L, SEMA3C, SEMA5A, SERPINA7, SGMS2, SHANK2, SHISA2, SHOX2, SIK1, SIRT1, SLC10A1, SLC22A10, SLC38A11, SLC60A1, SLCO4C1, SLF1, SMCHD1, SORBS1, SORBS2, SP4, SPINK9, SPIRE1, SRL, STEAP4, TENT5A, TGFBR3, THRB, TIPARP, TMC2, TMEM88, TNFAIP3, TNS1, TRIM46, TSSK4, TTC3, TULP2, TXK, UBR1, UNC13A, USP13, USP9X, VPS8, WDFY3, WDR7, WEE1, XRN1, ZBED6, ZFHX4, ZNF331, ZNF460, ZNF704, ZNF793, ZSWIM5
Column: HEP-73-247-s009.xlsx-CBD_Tissue_Specific_Genes-Gene_Name
Caption: be GBD specific, 967 PancD specific, and 256 CBD specific (Fig. 3B; Supporting File **S2**)  File S2  Click here for additional data file

Genes (411): ABCB6, ABCC2, ACKR2, ACSL5, ACTA2, ADAMTS7, ADAMTSL2, ADAP2, ADGRV1, AJAP1, AK1, AKR1B1, AKR1B10, AKR1B15, AKR1C2, AKR1C3, AKR7A3, ALOX12B, ALOX15B, ALPI, AMBP, ANK1, ANK2, ANO3, AOX1, APBB1IP, APLP1, APOA1, APOC1, APOC2, ARL11, AS3MT, ASGR2, ASPHD1, ATP1B3, AXDND1, B3GAT1, B4GALNT2, BAG3, BARX1, BBOX1, BCHE, BEGAIN, BRINP2, BST1, C1QC, C2CD4C, C3AR1, C8A, C8B, C8G, C8orf74, CA4, CA9, CALB2, CALD1, CAPN13, CARNS1, CBR1, CCDC80, CCL8, CCNA1, CD33, CD34, CD4, CDC6, CDH23, CEACAM20, CENPE, CHCHD10, CHST3, CHST8, CHSY3, CKMT1A, CKMT2, CNTNAP2, CNTNAP5, COL14A1, COL18A1, CORO6, COTL1, CPVL, CREB3L3, CRLF2, CSF1, CTSE, CTTNBP2, CX3CR1, CYBB, CYP2A13, CYP2C19, CYP2C9, CYP2S1, CYP3A7, CYP4F2, CYP8B1, CYTL1, DBN1, DCAF12L1, DEPDC1B, DIAPH3, DNAH5, DNAJB9, DNAJC6, DNASE1, DOC2B, DOK3, DPP4, DYNC1I1, DYNLT3, ECM1, EEF1A2, ELL3, EMX2, ENPP2, ENTREP1, EPB41L2, EPHA7, F2, FABP3, FABP5, FADS2, FAM110B, FAM169A, FAM20A, FAM86B2, FBXO17, FCER1G, FCGR1A, FFAR4, FGF12, FGF13, FGFR1, FIBCD1, FN1, FNDC4, FOLH1, FOXB1, FOXL1, FREM1, FSCN1, FST, GAL3ST1, GAL3ST2, GAL3ST4, GAPDH, GATA5, GBGT1, GIMD1, GJA1, GLUD2, GLYATL2, GPC3, GPR34, GPX3, GRAMD2A, GRIA3, HACD1, HECW1, HIGD1A, HMOX1, HSPA12A, HTRA1, HYAL1, IBSP, IFI27, IFIT1, IGF2BP3, IGFALS, IGSF6, IQGAP3, ISG20, ITGA11, ITGB2, KCNJ12, KCNK13, KCNMB4, KIAA1755, KLK11, KLK12, KLK13, KLK8, L3HYPDH, LAMP3, LANCL3, LAT2, LDHB, LEAP2, LGALS1, LGALS9, LHFPL2, LIFR, LILRA2, LILRB1, LIPG, LOXL1, LPAR3, LPAR5, LRATD1, LRRC25, LTBP2, MAP1B, MAP7D2, MAPK11, MAPK12, MARCHF1, MARCO, MCF2, ME1, MECOM, MFSD2A, MILR1, MLIP, MMP7, MOCOS, MOCS1, MOGAT1, MPHOSPH10, MROH2A, MS4A6A, MTMR2, NAT8, NCF1, NCKAP5, NES, NETO2, NEU4, NHSL1, NICOL1, NKPD1, NPL, NQO2, NR1I2, NRG2, NUDT19, NUDT4, NXN, OGDHL, OLFML3, ONECUT3, OSGIN1, P2RY12, P2RY13, P2RY2, PAX8, PCDH17, PCDH7, PCDH9, PDE10A, PDE1A, PFN2, PIK3C2G, PKM, PLA2G2F, PLAU, PLIN2, PLOD2, PLPPR4, PLXNB3, PNPLA1, PNPLA3, PODXL2, PON3, POPDC1, POU3F4, PPP1R14D, PPP1R3G, PPP2R1B, PPP2R2C, PRAP1, PRLHR, PROCR, PTAFR, PTGS1, PTPRT, PYGL, RAB3IL1, RAB42, RAP1GAP, RASGEF1A, RASSF10, RASSF4, RBM24, RDH12, REEP6, RELL2, RGS16, RIPK3, RNASE1, RNF150, RTN1, RTN4RL2, RUMY1, SACK1A, SACS, SAMD5, SAMM50, SCHIP1, SCN1B, SCNN1B, SERPINA5, SERPINE2, SGK2, SIGLEC9, SLC10A2, SLC12A8, SLC13A1, SLC16A13, SLC16A14, SLC1A4, SLC1A7, SLC23A1, SLC25A48, SLC26A3, SLC27A4, SLC28A2, SLC29A4, SLC2A5, SLC2A6, SLC30A2, SLC39A8, SLC51A, SLC6A1, SLC6A3, SLC7A9, SLC9A2, SLC9A4, SMAD9, SNCG, SOX17, SPECC1, SPON1, SPP1, SPRR1A, SPRR1B, SPRR3, SRGAP2B, SRGAP2C, SRPX2, SRXN1, ST6GAL1, ST6GAL2, ST6GALNAC4, STAB1, STAC, STK32A, STRIP2, STYXL2, SULF2, SULT4A1, TAFA4, TCN2, TDRD12, TEAD2, TENM1, TFDP2, TFR2, TGFBI, TGM3, THEM5, TIMP4, TINAG, TKT, TMEM119, TMEM139, TMEM150B, TMEM151A, TMEM178A, TMEM273, TMEM86A, TMIGD3, TMPRSS6, TNFRSF8, TOMM40L, TREML1, TRHDE, TRIM16, TRIM2, TRIM36, TRIM63, TRIM9, TRNP1, TRPV2, TSKU, TTC7B, TTC9, TYRO3, TYROBP, UCHL1, UGT1A6, UGT2B11, UGT2B28, UNC5B, UNC93A, VCAN, VDR, VIL1, VNN1, VSIG1, VSIG4, WDR77, WFS1, WIPF3, WIPI1, WNT4, XK, ZBED2, ZIC1, ZNF467, ZNF85, ZYX
Column: HEP-73-247-s009.xlsx-GBD_Tissue_Specific_Genes-ENSG_ID
Caption: be GBD specific, 967 PancD specific, and 256 CBD specific (Fig. 3B; Supporting File **S2**)  File S2  Click here for additional data file

Genes (412): ABCB6, ABCC2, ACKR2, ACSL5, ACTA2, ADAMTS7, ADAMTSL2, ADAP2, ADGRV1, AJAP1, AK1, AKR1B1, AKR1B10, AKR1B15, AKR1C2, AKR1C3, AKR7A3, ALOX12B, ALOX15B, ALPI, AMBP, ANK1, ANK2, ANO3, AOX1, APBB1IP, APLP1, APOA1, APOC1, APOC2, ARL11, AS3MT, ASGR2, ASPHD1, ATP1B3, AXDND1, B3GAT1, B4GALNT2, BAG3, BARX1, BBOX1, BCHE, BEGAIN, BRINP2, BST1, C1QC, C2CD4C, C3AR1, C8A, C8B, C8G, C8orf74, CA4, CA9, CALB2, CALD1, CAPN13, CARNS1, CBR1, CCDC80, CCL8, CCNA1, CD33, CD34, CD4, CDC6, CDH23, CEACAM20, CENPE, CHCHD10, CHN2, CHST3, CHST8, CHSY3, CKMT1A, CKMT2, CNTNAP2, CNTNAP5, COL14A1, COL18A1, CORO6, COTL1, CPVL, CREB3L3, CRLF2, CSF1, CTSE, CTTNBP2, CX3CR1, CYBB, CYP2A13, CYP2C19, CYP2C9, CYP2S1, CYP3A7, CYP4F2, CYP8B1, CYTL1, DBN1, DCAF12L1, DEPDC1B, DIAPH3, DNAH5, DNAJB9, DNAJC6, DNASE1, DOC2B, DOK3, DPP4, DYNC1I1, DYNLT3, ECM1, EEF1A2, ELL3, EMX2, ENPP2, ENTREP1, EPB41L2, EPHA7, F2, FABP3, FABP5, FADS2, FAM110B, FAM169A, FAM20A, FAM86B2, FBXO17, FCER1G, FCGR1A, FFAR4, FGF12, FGF13, FGFR1, FIBCD1, FN1, FNDC4, FOLH1, FOXB1, FOXL1, FREM1, FSCN1, FST, GAL3ST1, GAL3ST2, GAL3ST4, GAPDH, GATA5, GBGT1, GIMD1, GJA1, GLUD2, GLYATL2, GPC3, GPR34, GPX3, GRAMD2A, GRIA3, HACD1, HECW1, HIGD1A, HMOX1, HSPA12A, HTRA1, HYAL1, IBSP, IFI27, IFIT1, IGF2BP3, IGFALS, IGSF6, IQGAP3, ISG20, ITGA11, ITGB2, KCNJ12, KCNK13, KCNMB4, KIAA1755, KLK11, KLK12, KLK13, KLK8, L3HYPDH, LAMP3, LANCL3, LAT2, LDHB, LEAP2, LGALS1, LGALS9, LHFPL2, LIFR, LILRA2, LILRB1, LIPG, LOXL1, LPAR3, LPAR5, LRATD1, LRRC25, LTBP2, MAP1B, MAP7D2, MAPK11, MAPK12, MARCHF1, MARCO, MCF2, ME1, MECOM, MFSD2A, MILR1, MLIP, MMP7, MOCOS, MOCS1, MOGAT1, MPHOSPH10, MROH2A, MS4A6A, MTMR2, NAT8, NCF1, NCKAP5, NES, NETO2, NEU4, NHSL1, NICOL1, NKPD1, NPL, NQO2, NR1I2, NRG2, NUDT19, NUDT4, NXN, OGDHL, OLFML3, ONECUT3, OSGIN1, P2RY12, P2RY13, P2RY2, PAX8, PCDH17, PCDH7, PCDH9, PDE10A, PDE1A, PFN2, PIK3C2G, PKM, PLA2G2F, PLAU, PLIN2, PLOD2, PLPPR4, PLXNB3, PNPLA1, PNPLA3, PODXL2, PON3, POPDC1, POU3F4, PPP1R14D, PPP1R3G, PPP2R1B, PPP2R2C, PRAP1, PRLHR, PROCR, PTAFR, PTGS1, PTPRT, PYGL, RAB3IL1, RAB42, RAP1GAP, RASGEF1A, RASSF10, RASSF4, RBM24, RDH12, REEP6, RELL2, RGS16, RIPK3, RNASE1, RNF150, RTN1, RTN4RL2, RUMY1, SACK1A, SACS, SAMD5, SAMM50, SCHIP1, SCN1B, SCNN1B, SERPINA5, SERPINE2, SGK2, SIGLEC9, SLC10A2, SLC12A8, SLC13A1, SLC16A13, SLC16A14, SLC1A4, SLC1A7, SLC23A1, SLC25A48, SLC26A3, SLC27A4, SLC28A2, SLC29A4, SLC2A5, SLC2A6, SLC30A2, SLC39A8, SLC51A, SLC6A1, SLC6A3, SLC7A9, SLC9A2, SLC9A4, SMAD9, SNCG, SOX17, SPECC1, SPON1, SPP1, SPRR1A, SPRR1B, SPRR3, SRGAP2B, SRGAP2C, SRPX2, SRXN1, ST6GAL1, ST6GAL2, ST6GALNAC4, STAB1, STAC, STK32A, STRIP2, SULF2, SULT4A1, TAFA4, TCN2, TDRD12, TEAD2, TENM1, TFDP2, TFR2, TGFBI, TGM3, THEM5, TIMP4, TINAG, TKT, TMEM119, TMEM139, TMEM150B, TMEM151A, TMEM178A, TMEM273, TMEM86A, TMIGD3, TMPRSS6, TNFRSF8, TOMM40L, TREML1, TRHDE, TRIM16, TRIM2, TRIM36, TRIM63, TRIM9, TRNP1, TRPV2, TSKU, TTC7B, TTC9, TYRO3, TYROBP, UCHL1, UGT1A5, UGT1A6, UGT2B11, UGT2B28, UNC5B, UNC93A, VCAN, VDR, VIL1, VNN1, VSIG1, VSIG4, WDR77, WFS1, WIPF3, WIPI1, WNT4, XK, ZBED2, ZIC1, ZNF467, ZNF85, ZYX
Column: HEP-73-247-s009.xlsx-GBD_Tissue_Specific_Genes-Gene_Name
Caption: be GBD specific, 967 PancD specific, and 256 CBD specific (Fig. 3B; Supporting File **S2**)  File S2  Click here for additional data file

Genes (957): AAMDC, AATF, ABCC8, ABHD17A, ABHD8, ABT1, ACBD6, ACSM1, ACVRL1, ADAT3, ADGRB2, ADORA1, ADRA1D, AGPAT2, AGR3, AGTR1, AK6, ALKBH2, ALKBH6, ALKBH7, ALYREF, AMN, AMY1A, AMY2B, ANAPC11, ANAPC15, ANGPT1, ANKRD65, ANP32B, ANTKMT, ANXA10, APOH, AQP3, AQP8, ARF5, ARL6IP4, ARLN, ARPC1A, ARX, ATAD3C, ATF4, ATF7IP2, ATP1A4, ATP5IF1, ATP5MC2, ATP8A2, AURKAIP1, AXIN1, B3GALT6, B3GNT8, B4GALT2, B9D2, BAD, BAG1, BBLN, BCKDHA, BCL2L12, BCL7C, BEX3, BEX5, BIK, BLOC1S1, BORCS6, BRI3, BST2, BTF3, BUD13, BUD31, C12orf57, C16orf86, C16orf89, C19orf33, C19orf47, C19orf53, C19orf73, C1QTNF1, C1QTNF5, C1orf122, C1orf35, C1orf53, C20orf204, C22orf39, C2orf76, CALML4, CAPS, CASP4, CAVIN3, CBLIF, CCDC102A, CCDC106, CCDC12, CCDC124, CCDC175, CCDC74A, CCN3, CCN6, CCS, CCZ1, CD2BP2, CD63, CD81, CD9, CDADC1, CDC26, CDC34, CDC42EP1, CDC42EP5, CDCA4, CDCA7, CDH17, CDH3, CDH5, CDKN2B, CDX2, CEBPB, CEL, CELA2A, CELA2B, CELA3A, CELA3B, CELF3, CENPB, CFAP184, CFAP221, CFAP298, CFAP299, CFAP410, CFAP90, CFC1, CFDP1, CHADL, CHCHD1, CHCHD5, CHCHD6, CHGA, CHGB, CHLSN, CHMP2A, CHMP4B, CIART, CIB1, CIMAP1B, CIMAP3, CIMIP2C, CIRBP, CITED4, CKS1B, CLDN3, CLEC11A, CLIC3, CLPP, CLTB, CMC4, CMSS1, CMTM8, CNBD2, CNFN, COG3, COL9A2, COL9A3, COMMD4, COMTD1, COPRS, COPS9, COPZ2, COX16, COX17, COX7A2L, CPA1, CPA2, CPB1, CPE, CRIP1, CRIP2, CRISP3, CTF1, CTRB1, CTRB2, CTRC, CTRL, CTU1, CTU2, CUEDC2, CUZD1, CXCL17, CXXC5, CZIB, DBI, DBP, DCTN3, DDX54, DGCR6L, DHRS4, DHRS4L2, DIRAS3, DMBT1, DMKN, DNAJC12, DNAJC19, DNAJC25-GNG10, DNAL4, DNALI1, DNPH1, DNTTIP1, DOHH, DPCD, DPM3, DPP7, DPY30, DSC3, DUSP23, DUSP26, DUSP28, DUT, DYNLT1, EBPL, ECI1, EEF1A1, EEF1B2, EEF1D, EEF1G, EFEMP1, EFNB2, EIF1B, EIF3F, EIF3G, EIF3L, EIF4EBP1, EIF4EBP3, EIF5B, ELOVL2, EMC6, EMP2, ENKD1, ENTPD8, ENY2, ERCC1, ERH, ERICH5, ERP27, EVA1A, EVA1C, EVPL, EXOC3L4, EXOSC3, EXOSC4, EXOSC5, EXOSC7, EXOSC8, EYA2, FAAH2, FAAP20, FADD, FAIM, FAM174A, FAM174B, FAM174C, FAM219B, FAM229A, FAM3B, FAM89B, FANCD2, FANK1, FAU, FBL, FBP1, FBXL15, FDPS, FEV, FGFBP3, FGGY, FIS1, FJX1, FKBP1B, FKBP1C, FKBP2, FLOT2, FLRT2, FLT3LG, FLYWCH2, FMC1, FMOD, FOLR1, FOXA2, FOXA3, FOXD2, FOXQ1, FRA10AC1, FRAT1, FRG1, FURIN, FZD8, GABARAPL2, GABRA4, GAD2, GADD45G, GADD45GIP1, GALNT18, GAMT, GAPVD1, GAR1, GARIN5A, GAS6, GAST, GBP2, GCHFR, GCNT3, GGT6, GHRL, GJC3, GMNN, GMPR, GNA15, GNG10, GNG4, GNMT, GPATCH3, GPER1, GPRIN2, GRB14, GRTP1, GSDMC, GSDMD, GSTO2, GSTZ1, GTF2H5, H1-0, H1-10, H1-2, H2AJ, H3-3A, H3-5, H3C14, H3C15, HAUS7, HCFC1R1, HDGFL2, HEPH, HES1, HES6, HEXA, HINT2, HIRIP3, HMGN2, HMGN3, HMGN5, HNRNPA1, HNRNPA1L2, HNRNPD, HPF1, HPS6, HRAS, HS3ST5, HSBP1L1, HSD17B8, HSPBP1, HYPK, ID4, IFITM2, IFITM3, IFNGR2, IFRD2, IFT172, IGFBP2, IGFBP4, IGSF22, IL20RA, IL27RA, IMP3, IMPACT, INAFM1, INSM1, IRF2BP1, ITGB1BP1, JAG2, JOSD2, JSRP1, KAZALD1, KCND3, KCNK3, KCNMA1, KHK, KIF1A, KIF22, KIN, KISS1, KISS1R, KLF13, KLF16, KLK1, KLRF1, KRT13, KRT4, KRT5, LAMP5, LAMTOR4, LCN2, LEFTY1, LFNG, LGALS3, LGALS7B, LIME1, LIN7B, LOC102724594, LOC730098, LRG1, LRRC24, LRRC26, LRRC45, LRRC61, LSM2, LSM6, LSM7, LSM8, LTBP4, LTC4S, LTO1, LY6H, MACROD1, MAFA, MAGEF1, MAGEH1, MAGOH, MALSU1, MARCHF9, MARVELD1, MAT2B, MBD6, MCRIP1, MED16, MED30, MEIS1, MESP1, METRN, METTL17, METTL18, MFSD6L, MGMT, MICOS10, MID1IP1, MISP3, MMAB, MMEL1, MMP10, MMP28, MORN2, MPC2, MPG, MPST, MRFAP1, MRFAP1L1, MRPL11, MRPL14, MRPL20, MRPL23, MRPL28, MRPL33, MRPL51, MRPL52, MRPL53, MRPL54, MRPL55, MRPL57, MRPS18C, MRPS24, MSRB3, MT1F, MTLN, MTUS2, MUC1, MVB12A, MVD, MYL6, MYL6B, MYO3A, MZT2A, MZT2B, NAA38, NAB2, NACA, NALF1, NANS, NAT14, NAV2, NCAPH2, NCBP2AS2, NDUFA11, NDUFA13, NDUFA2, NDUFAF2, NDUFAF8, NDUFB1, NDUFB7, NDUFC1, NDUFC2, NDUFS6, NEDD8, NEDD8-MDP1, NELFB, NELFE, NENF, NEUROD1, NGDN, NHERF2, NHP2, NIBAN2, NKAPL, NKX2-2, NKX6-1, NKX6-2, NKX6-3, NLRP9, NME3, NNMT, NOB1, NOP53, NOTCH3, NOXO1, NPHS1, NPM2, NR2F6, NRL, NSA2, NT5C, NTHL1, NUBP2, NUDT1, NUDT14, NUP37, NUPR1, NUPR2, NXT1, OBSL1, OCEL1, ODAM, OLFM1, ORMDL3, OSR1, OTC, OTOP3, OVOL2, OXLD1, PACSIN3, PAGR1, PBDC1, PBLD, PCP4, PCSK2, PDCD2L, PDCD5, PDE6B, PDGFRL, PDIA2, PDLIM3, PDLIM4, PDRG1, PDX1, PDZK1IP1, PEMT, PET100, PF4, PFDN2, PFDN5, PFDN6, PHETA2, PHYHD1, PIH1D1, PIN4, PINLYP, PKN1, PLA2G1B, PLA2G4A, PLAAT4, PLCXD2, PLEK2, PLEKHA4, PLEKHH3, PLEKHS1, PLSCR2, PMEPA1, PMF1, PMVK, PNLIPRP1, PNMT, POLB, POLD1, POLE4, POLR1D, POLR1H, POLR2F, POLR2I, POLR2J, POLR2L, PPA1, PPFIA3, PPIH, PPP1R13L, PPP1R1B, PPP1R35, PPP1R3F, PPP4C, PPY, PRDX5, PRPF19, PRR36, PRSS1, PRSS2, PRSS27, PSKH1, PSMB10, PSMB9, PSMD9, PSME1, PSMG3, PSMG4, PTF1A, PTGER1, PTGFR, PTK7, PTMA, PTMS, PTP4A3, PTPRN, PTRHD1, PWWP2B, PYCARD, PYM1, PYURF, PYY, QPRT, R3HDM4, RAB13, RAB26, RABAC1, RACK1, RAMP1, RANBP1, RAPGEF4, RARRES2, RBM42, RBM8A, RBMX2, RBP1, RBPJL, RBX1, RCN1, REG1A, REG1B, REG3A, REG3G, REX1BD, REXO2, RFXANK, RNASEH2C, ROMO1, RPA3, RPL10, RPL10A, RPL11, RPL12, RPL13, RPL13A, RPL14, RPL17, RPL18, RPL18A, RPL19, RPL21, RPL22, RPL23, RPL23A, RPL24, RPL26, RPL27, RPL27A, RPL28, RPL3, RPL30, RPL31, RPL32, RPL34, RPL35, RPL35A, RPL36, RPL36A, RPL36AL, RPL37, RPL37A, RPL38, RPL39, RPL39L, RPL4, RPL41, RPL5, RPL7, RPL7A, RPL8, RPL9, RPLP1, RPLP2, RPP25, RPS10, RPS11, RPS12, RPS13, RPS14, RPS15, RPS15A, RPS16, RPS18, RPS19, RPS19BP1, RPS2, RPS20, RPS21, RPS23, RPS24, RPS25, RPS27, RPS27A, RPS28, RPS29, RPS3, RPS3A, RPS4X, RPS5, RPS6, RPS7, RPS8, RPS9, RPSA, RPUSD2, RRS1, RTN2, RTN4R, S100A10, S100A13, S100A14, SAFB, SART1, SCAND1, SCG2, SCG3, SCG5, SCN3B, SCRN2, SCTR, SCYL1, SDHAF1, SDHAF4, SEC62, SELENOH, SELENOW, SEM1, SERF2, SERP1, SERPINB3, SERPINB7, SERPINI2, SERTAD4, SEZ6, SF3B6, SFT2D1, SH2D3A, SIM1, SIVA1, SLC16A11, SLC22A31, SLC27A3, SLC2A10, SLC37A4, SLC38A5, SLC44A3, SLC49A3, SLC6A14, SLX9, SMAGP, SMCO4, SMDT1, SMIM1, SMIM10, SMIM22, SMIM26, SNAI2, SNAPC2, SNRNP25, SNRNP35, SNRPB, SNRPD1, SNRPD2, SNRPE, SNRPF, SNRPG, SOSTDC1, SOX8, SPATA2L, SPDEF, SPINK1, SPNS3, SREK1IP1, SRRM3, SRSF1, SRSF9, SS18L2, SSBP4, SSNA1, SST, STING1, STUB1, STX8, SUSD4, SVBP, SVIP, SWSAP1, SYCE1L, SYCN, SYNGR1, SYT12, SYTL1, TAF11, TAGLN3, TBCA, TBCC, TBL3, TCEA2, TCEA3, TCEAL3, TCIRG1, TCN1, TECR, TEDC1, TEF, TEKT2, TFDP1, TFF1, TFF3, TFPI2, TFPT, TGFB2, TGM2, THAP11, THAP3, THAP7, TIMM10, TIMM13, TIMP1, TLCD3A, TMA7, TMBIM4, TMED6, TMED9, TMEM101, TMEM109, TMEM14B, TMEM160, TMEM171, TMEM191C, TMEM198, TMEM200B, TMEM219, TMEM225B, TMEM238, TMEM256, TMEM258, TMEM52, TMEM54, TMEM74B, TMEM80, TNC, TNFRSF18, TNNC1, TNS4, TOMM7, TOP1MT, TPBG, TPGS1, TPRN, TPT1, TRADD, TRAF3IP2, TRAPPC2B, TRAPPC6A, TRIM54, TRIM7, TRIR, TRMT112, TRPC4, TRPV4, TSEN34, TSGA10, TSPAN1, TSPAN4, TSPAN7, TSPAN8, TSR2, TSR3, TSSC4, TSTD1, TTC32, TTYH1, TUBB6, TUSC1, TUSC3, TXNDC12, TYW2, TZMP1, UBA52, UBXN1, UCN, UFSP1, UNC50, UPF2, UQCC3, UQCC4, UQCRB, UTP3, UTP6, VCAM1, VCF2, VEGFB, VGF, VNN2, VPS37D, VRK1, VSNL1, VWA1, VWA2, VWA5B2, WDR13, WDR18, WDR53, WNK4, WRAP53, XBP1, YJU2, ZDHHC1, ZFAND2B, ZG16B, ZIC2, ZMAT5, ZNF391, ZNF428, ZNF444, ZNF503, ZNF511, ZNF524, ZNF575, ZNF585A, ZNF593, ZNF593OS, ZNF653, ZNF688, ZNF703, ZNF780A, ZNF830, ZNF837, ZNHIT2
Column: HEP-73-247-s009.xlsx-PancD_Tissue_Specific_Genes-ENSG_ID
Caption: be GBD specific, 967 PancD specific, and 256 CBD specific (Fig. 3B; Supporting File **S2**)  File S2  Click here for additional data file

Genes (956): AAMDC, AATF, ABCC8, ABHD17A, ABHD8, ABT1, ACBD6, ACSM1, ACTL10, ACVRL1, ADAT3, ADGRB2, ADORA1, ADRA1D, AGPAT2, AGR3, AGTR1, AK6, ALKBH2, ALKBH6, ALKBH7, ALYREF, AMN, AMY1A, AMY2B, ANAPC11, ANAPC15, ANGPT1, ANKRD65, ANP32B, ANTKMT, ANXA10, APOH, AQP3, AQP8, ARF5, ARL6IP4, ARLN, ARPC1A, ARX, ATAD3C, ATF4, ATF7IP2, ATP1A4, ATP5IF1, ATP5MC2, ATP8A2, AURKAIP1, AXIN1, B3GALT6, B3GNT8, B4GALT2, B9D2, BAD, BAG1, BBLN, BCKDHA, BCL2L12, BCL7C, BEX3, BEX5, BIK, BLOC1S1, BORCS6, BRI3, BST2, BTF3, BUD13, BUD31, C12orf57, C16orf86, C16orf89, C19orf33, C19orf47, C19orf53, C19orf73, C1QTNF1, C1QTNF5, C1orf122, C1orf35, C1orf53, C20orf204, C22orf39, C2orf76, CALML4, CAPS, CASP4, CAVIN3, CCDC102A, CCDC106, CCDC12, CCDC124, CCDC175, CCDC74A, CCN6, CCS, CCZ1, CD2BP2, CD63, CD81, CD9, CDADC1, CDC26, CDC34, CDC42EP1, CDC42EP5, CDCA4, CDCA7, CDH17, CDH3, CDH5, CDKN2B, CDX2, CEBPB, CEL, CELA2A, CELA2B, CELA3A, CELA3B, CELF3, CENPB, CFAP184, CFAP221, CFAP298, CFAP299, CFAP410, CFAP90, CFC1, CFDP1, CHADL, CHCHD1, CHCHD5, CHCHD6, CHGA, CHGB, CHLSN, CHMP2A, CHMP4B, CIART, CIB1, CIMAP1B, CIMAP3, CIMIP2C, CIRBP, CITED4, CKS1B, CLDN3, CLEC11A, CLIC3, CLPP, CLTB, CMC4, CMSS1, CMTM8, CNBD2, CNFN, COG3, COL9A2, COL9A3, COMMD4, COMTD1, COPRS, COPS9, COPZ2, COX16, COX17, COX7A2L, CPA1, CPA2, CPB1, CPE, CRIP1, CRIP2, CRISP3, CTF1, CTRB1, CTRB2, CTRC, CTRL, CTU1, CTU2, CUEDC2, CUZD1, CXCL17, CXXC5, CZIB, DBI, DBP, DCTN3, DDX54, DGCR6L, DHRS4, DHRS4L2, DIRAS3, DMBT1, DMKN, DNAJC12, DNAJC19, DNAJC25-GNG10, DNAL4, DNALI1, DNPH1, DNTTIP1, DOHH, DPCD, DPM3, DPP7, DPY30, DSC3, DUSP23, DUSP26, DUSP28, DUT, DYNLT1, EBPL, ECI1, EEF1A1, EEF1B2, EEF1D, EEF1G, EFEMP1, EFNB2, EIF1B, EIF3F, EIF3G, EIF3L, EIF4EBP1, EIF4EBP3, EIF5B, ELOVL2, EMC6, EMP2, ENKD1, ENTPD8, ENY2, ERCC1, ERH, ERICH5, ERP27, EVA1A, EVA1C, EVPL, EXOC3L4, EXOSC3, EXOSC4, EXOSC5, EXOSC7, EXOSC8, EYA2, FAAH2, FAAP20, FADD, FAIM, FAM174A, FAM174B, FAM174C, FAM219B, FAM229A, FAM3B, FAM89B, FANCD2, FANK1, FAU, FBL, FBP1, FBXL15, FDPS, FEV, FGFBP3, FGGY, FIS1, FJX1, FKBP1B, FKBP1C, FKBP2, FLOT2, FLRT2, FLT3LG, FLYWCH2, FMC1, FMOD, FOLR1, FOXA2, FOXA3, FOXD2, FOXQ1, FRA10AC1, FRAT1, FRG1, FURIN, FZD8, GABARAPL2, GABRA4, GAD2, GADD45G, GADD45GIP1, GALNT18, GAMT, GAPVD1, GAR1, GARIN5A, GAS6, GAST, GBP2, GCHFR, GCNT3, GGT6, GHRL, GJC3, GMNN, GMPR, GNA15, GNG10, GNG4, GNMT, GPATCH3, GPER1, GPRIN2, GRB14, GRTP1, GSDMC, GSDMD, GSTO2, GSTZ1, GTF2H5, H1-0, H1-10, H1-2, H2AJ, H3-3A, H3-5, H3C14, H3C15, HAUS7, HCFC1R1, HDGFL2, HEPH, HES1, HES6, HEXA, HINT2, HIRIP3, HMGN2, HMGN3, HMGN5, HNRNPA1, HNRNPA1L2, HNRNPD, HPF1, HPS6, HRAS, HS3ST5, HSBP1L1, HSD17B8, HSPBP1, HYPK, ID4, IFITM2, IFITM3, IFNGR2, IFRD2, IFT172, IGFBP2, IGFBP4, IGSF22, IL20RA, IL27RA, IMP3, IMPACT, INAFM1, INSM1, IRF2BP1, ITGB1BP1, JAG2, JOSD2, JSRP1, KAZALD1, KCND3, KCNK3, KCNMA1, KHK, KIF1A, KIF22, KIN, KISS1, KISS1R, KLF13, KLF16, KLK1, KLRF1, KRT13, KRT4, KRT5, LAMP5, LAMTOR4, LCN2, LEFTY1, LFNG, LGALS3, LGALS7B, LIME1, LIN7B, LOC102724594, LRG1, LRRC24, LRRC26, LRRC45, LRRC61, LSM2, LSM6, LSM7, LSM8, LTBP4, LTC4S, LTO1, LY6H, MACROD1, MAFA, MAGEF1, MAGEH1, MAGOH, MALSU1, MARCHF9, MARVELD1, MAT2B, MBD6, MCRIP1, MED16, MED30, MEIS1, MESP1, METRN, METTL17, METTL18, MFSD6L, MGMT, MICOS10, MID1IP1, MISP3, MMAB, MMEL1, MMP10, MMP28, MORN2, MPC2, MPG, MPST, MRFAP1, MRFAP1L1, MRPL11, MRPL14, MRPL20, MRPL23, MRPL28, MRPL33, MRPL51, MRPL52, MRPL53, MRPL54, MRPL55, MRPL57, MRPS18C, MRPS24, MSRB3, MT1F, MTLN, MTUS2, MUC1, MVB12A, MVD, MYL6, MYL6B, MYO3A, MZT2A, MZT2B, NAA38, NAB2, NACA, NALF1, NANS, NAT14, NAV2, NCAPH2, NCBP2AS2, NDUFA11, NDUFA13, NDUFA2, NDUFAF2, NDUFAF8, NDUFB1, NDUFB7, NDUFC1, NDUFC2, NDUFS6, NEDD8, NEDD8-MDP1, NELFB, NELFE, NENF, NEUROD1, NGDN, NHERF2, NHP2, NIBAN2, NKAPL, NKX2-2, NKX6-1, NKX6-2, NKX6-3, NLRP9, NME3, NNMT, NOB1, NOP53, NOTCH3, NOXO1, NPHS1, NPM2, NR2F6, NRL, NSA2, NT5C, NTHL1, NUBP2, NUDT1, NUDT14, NUP37, NUPR1, NUPR2, NXT1, OBSL1, OCEL1, ODAM, OLFM1, ORMDL3, OSR1, OTC, OTOP3, OVOL2, OXLD1, PACSIN3, PAGR1, PBDC1, PBLD, PCP4, PCSK2, PDCD2L, PDCD5, PDE6B, PDGFRL, PDIA2, PDLIM3, PDLIM4, PDRG1, PDX1, PDZK1IP1, PEMT, PET100, PF4, PFDN2, PFDN5, PFDN6, PHETA2, PHYHD1, PIH1D1, PIN4, PINLYP, PKN1, PLA2G1B, PLA2G4A, PLAAT4, PLCXD2, PLEK2, PLEKHA4, PLEKHH3, PLEKHS1, PLSCR2, PMEPA1, PMF1, PMVK, PNLIPRP1, PNMT, POLB, POLD1, POLE4, POLR1D, POLR1H, POLR2F, POLR2I, POLR2J, POLR2L, PPA1, PPFIA3, PPIH, PPP1R13L, PPP1R1B, PPP1R35, PPP1R3F, PPP4C, PPY, PRDX5, PRPF19, PRR36, PRSS1, PRSS2, PRSS27, PRSS50, PSKH1, PSMB10, PSMB9, PSMD9, PSME1, PSMG3, PSMG4, PTF1A, PTGER1, PTGFR, PTK7, PTMA, PTMS, PTP4A3, PTPRN, PTRHD1, PWWP2B, PYCARD, PYM1, PYURF, PYY, QPRT, R3HDM4, RAB13, RAB26, RABAC1, RACK1, RAMP1, RANBP1, RAPGEF4, RARRES2, RBM42, RBM8A, RBMX2, RBP1, RBPJL, RBX1, RCN1, REG1A, REG1B, REG3A, REG3G, REX1BD, REXO2, RFLNA, RFXANK, RNASEH2C, ROMO1, RPA3, RPL10, RPL10A, RPL11, RPL12, RPL13, RPL13A, RPL14, RPL17, RPL18, RPL18A, RPL19, RPL21, RPL22, RPL23, RPL23A, RPL24, RPL26, RPL27, RPL27A, RPL28, RPL3, RPL30, RPL31, RPL32, RPL34, RPL35, RPL35A, RPL36, RPL36A, RPL36AL, RPL37, RPL37A, RPL38, RPL39, RPL39L, RPL4, RPL41, RPL5, RPL7, RPL7A, RPL8, RPL9, RPLP1, RPLP2, RPP25, RPS10, RPS11, RPS12, RPS13, RPS14, RPS15, RPS15A, RPS16, RPS18, RPS19, RPS19BP1, RPS2, RPS20, RPS21, RPS23, RPS24, RPS25, RPS27, RPS27A, RPS28, RPS29, RPS3, RPS3A, RPS4X, RPS5, RPS6, RPS7, RPS8, RPS9, RPSA, RPUSD2, RRS1, RTN2, RTN4R, S100A10, S100A13, S100A14, SAFB, SART1, SCAND1, SCG2, SCG3, SCG5, SCN3B, SCRN2, SCTR, SCYL1, SDHAF1, SDHAF4, SEC62, SELENOH, SELENOW, SEM1, SERF2, SERP1, SERPINB3, SERPINB7, SERPINI2, SERTAD4, SEZ6, SF3B6, SFT2D1, SH2D3A, SIM1, SIVA1, SLC16A11, SLC22A31, SLC27A3, SLC2A10, SLC37A4, SLC38A5, SLC44A3, SLC49A3, SLC6A14, SLX9, SMAGP, SMCO4, SMDT1, SMIM1, SMIM10, SMIM22, SMIM26, SNAI2, SNAPC2, SNRNP25, SNRNP35, SNRPB, SNRPD1, SNRPD2, SNRPE, SNRPF, SNRPG, SOSTDC1, SOX8, SPATA2L, SPDEF, SPINK1, SPNS3, SREK1IP1, SRRM3, SRSF1, SRSF9, SS18L2, SSBP4, SSNA1, SST, STING1, STUB1, STX8, SUSD4, SVBP, SVIP, SWSAP1, SYCE1L, SYCN, SYNGR1, SYT12, SYTL1, TAF11, TAGLN3, TBCA, TBCC, TBL3, TCEA2, TCEA3, TCEAL3, TCIRG1, TCN1, TECR, TEDC1, TEF, TEKT2, TFDP1, TFF1, TFF3, TFPI2, TFPT, TGFB2, TGM2, THAP11, THAP3, THAP7, TIMM10, TIMM13, TIMP1, TLCD3A, TMA7, TMBIM4, TMED6, TMED9, TMEM101, TMEM109, TMEM14B, TMEM160, TMEM171, TMEM191C, TMEM198, TMEM200B, TMEM219, TMEM225B, TMEM238, TMEM256, TMEM258, TMEM52, TMEM54, TMEM74B, TMEM80, TNC, TNFRSF18, TNNC1, TNS4, TOMM7, TOP1MT, TPBG, TPGS1, TPRN, TPT1, TRADD, TRAF3IP2, TRAPPC2B, TRAPPC6A, TRIM54, TRIM7, TRIR, TRMT112, TRPC4, TRPV4, TSEN34, TSGA10, TSPAN1, TSPAN4, TSPAN7, TSPAN8, TSR2, TSR3, TSSC4, TSTD1, TTC32, TTYH1, TUBB6, TUSC1, TUSC3, TXNDC12, TYW2, TZMP1, UBA52, UBXN1, UCN, UFSP1, UNC50, UPF2, UQCC3, UQCC4, UQCRB, UTP3, UTP6, VCAM1, VCF2, VEGFB, VGF, VNN2, VPS37D, VRK1, VSNL1, VWA1, VWA2, VWA5B2, WDR13, WDR18, WDR53, WNK4, WRAP53, XBP1, YJU2, ZDHHC1, ZFAND2B, ZG16B, ZIC2, ZMAT5, ZNF391, ZNF428, ZNF444, ZNF503, ZNF511, ZNF524, ZNF575, ZNF585A, ZNF593, ZNF653, ZNF688, ZNF703, ZNF780A, ZNF830, ZNF837, ZNHIT2
Column: HEP-73-247-s009.xlsx-PancD_Tissue_Specific_Genes-Gene_Name
Caption: be GBD specific, 967 PancD specific, and 256 CBD specific (Fig. 3B; Supporting File **S2**)  File S2  Click here for additional data file

Paper: PMC8641381 (part 1 of 6)
